Paper: PMC10069004 (part 2 of 2)
Gene lists read by software from the paper's tables and supplementary files (Rummagene). Names were converted to human gene symbols, whatever the organism studied; row order is not kept.

Column: sj-xlsx-1-bbi-10.1177_11779322231161918.xlsx-Supplementary_table_3-Unnamed_12
Caption: sj-xlsx-1-bbi-10.1177_11779322231161918 – Supplemental material for miR-6087 Might Regulate Cell Cycle–Related mRNAs During Cardiomyogenesis of hESCs  Click here for additional data file
Genes (881): A1CF, AARS1, ABCB1, ABCG1, ABO, ABTB3, ACSBG1, ACSF2, ACSM1, ACSM2A, ACTL8, ACTN3, ADAM11, ADAM12, ADAMTS10, ADAMTS16, ADAMTS5, ADAMTSL2, ADAMTSL5, ADAP1, ADCY2, ADCY5, ADGRB2, ADGRD1, ADGRD2, ADM, ADM2, ADRB1, ADRB2, AEBP2, AEN, AGPAT2, AGRP, AHNAK, AK5, AKAP14, AKAP4, AKR1C3, ALDH1A1, ALDH1A3, ALDH1L1, ALDH1L2, ALK, ALKAL2, ALOX15B, ALPG, AMN, ANGPTL2, ANKK1, ANKRD13B, ANKRD29, ANKRD30BL, ANKRD44, ANKRD7, ANOS1, ANPEP, ANXA2R, AOAH, APCDD1, APOA1, APOA2, APOL3, AQP5, AQP6, ARFGEF3, ARHGAP20, ARID3C, ARL4C, ARL6IP4, ARPP21, ARSJ, ARTN, ASIC1, ASNS, ASPG, ASS1, ASTL, ATOH8, ATP1A3, ATP4A, AZIN2, B3GNT7, BCHE, BCKDHA, BCL11A, BCL3, BDKRB1, BDKRB2, BDNF, BEAN1, BGN, BHLHE41, BIN1, BIRC7, BMP4, BMP6, BNC2, C10orf71, C10orf90, C1QTNF12, C1R, C1S, C20orf203, C5orf46, C7, CABCOCO1, CABLES1, CACNA1H, CACNA2D1, CACNG1, CALB1, CAMK2N1, CAPN14, CARD11, CASS4, CBARP, CBLN3, CCDC62, CCK, CCL20, CCL26, CCN1, CCN2, CCN4, CCNA1, CCND1, CCR8, CD163, CD177, CD19, CD200, CD36, CD3D, CD5, CD55, CD6, CD86, CD9, CDC42EP1, CDH11, CDH2, CDH20, CDH23, CDIP1, CDR2, CDX1, CDX2, CEACAM6, CEBPZ, CELA2B, CERCAM, CHAD, CHCT1, CHI3L1, CHORDC1, CHP2, CHRM4, CHRND, CIBAR2, CILP2, CLDN11, CLDN16, CLDN3, CLEC19A, CLEC4D, CLEC4E, CLPSL1, CLPSL2, CLXN, CMTM1, CNTFR, CNTN1, COL13A1, COL18A1, COL1A2, COL23A1, COL4A3, COL4A6, COL5A1, COL5A3, COL6A2, COL8A2, COX6B2, CPXM2, CR1L, CR2, CRACDL, CRX, CSAD, CSPG5, CST4, CST5, CSTA, CTCFL, CTSE, CUEDC1, CXCL12, CXCL6, CYB5D1, CYP24A1, CYP2B6, CYP2F1, CYP2S1, CYP2W1, CYP3A4, CYTL1, DAB2, DACT1, DCST2, DDAH1, DDX21, DDX25, DEGS2, DHH, DHX58, DIO3, DIPK1C, DLC1, DLL3, DMTN, DNAH9, DNAJB6, DOC2A, DPEP1, DPPA5, DRC5, DRD2, DRD3, DSCAML1, DSE, DUOX1, DUOXA1, DUSP15, DUSP4, DYNLRB2, EAF2, EBF3, EBF4, ECRG4, EDAR, EDIL3, EDN3, EFEMP2, EFNB1, EGFL6, EGR1, EIF4E3, ELAVL2, ELAVL3, ELFN1, ELN, ELOVL3, ELOVL7, EMID1, EN2, ENTPD2, EPB41L4B, EPHA8, ERAS, ERBB4, ERFE, ERFL, ERICH2, ERVMER34-1, ERVW-1, ESYT3, EVX1, EXD1, EYA4, F10, F2, FADS6, FAM110C, FAM131C, FAM163A, FAM163B, FAM169A, FAM229A, FAM43B, FBLN2, FBLN7, FBN2, FBXL16, FBXL8, FCGR2A, FGD4, FGFBP1, FHIT, FKBP9, FLRT1, FMOD, FNDC5, FOXD2, FOXD3, FOXJ1, FOXS1, FRG1, FTH1, FUT3, FUT5, FXYD2, FXYD5, FXYD7, FZD10, FZD2, GABRA4, GABRD, GADD45B, GAL, GAL3ST1, GALNT17, GALNT3, GAS6, GATAD2B, GATD3, GCNT3, GCNT4, GDF10, GDF15, GEM, GFPT2, GFUS, GLI1, GLIPR1L1, GLIS1, GLIS2, GLYAT, GMPR2, GNA14, GPC1, GPR158, GPR37, GPRC5B, GPRIN3, GREM2, GRIA2, GRIK2, GRIK4, GRIN2C, GRIN3B, GRK5, GRP, GRPR, GSDMA, GUCY2D, GULP1, GYPA, H1-2, H2AC8, H2BC12, H2BC15, H4C9, HAAO, HAND1, HAO2, HBA2, HCK, HERC5, HERC6, HES7, HGF, HHIP, HIPK4, HLA-A, HLA-B, HNF1A, HNF1B, HOATZ, HOXA1, HOXA2, HOXA3, HOXD13, HOXD8, HPCAL4, HPS3, HRCT1, HRH3, HSD11B2, HSD17B1, HSD17B4, HSD17B6, HSF4, HTR1A, HTR1F, HTR6, HTR7, HTRA1, HUS1B, HYPK, ICAM5, IDO1, IDO2, IFI27L1, IFIT2, IFITM1, IFITM10, IGDCC3, IGFN1, IGIP, IL12A, IL13RA1, IL15RA, IL20RA, IL23A, INF2, INHBB, INHBE, INSL3, INSM1, IRF4, IRF5, IRF8, ISLR, ITGA2B, ITGA8, ITGAD, ITIH5, JADE2, JAM2, KCND2, KCNF1, KCNH3, KCNH6, KCNJ1, KCNJ5, KCNJ9, KCNK7, KCNMB2, KCNQ2, KCNQ5, KCNS1, KCNV1, KHDC3L, KIAA0040, KIF17, KIF19, KIF1A, KIF21B, KISS1R, KLK10, KLK5, KLK7, KLRD1, KRTDAP, L1CAM, LARP1B, LCN15, LCNL1, LDHD, LDLRAD4, LEF1, LEFTY1, LEFTY2, LGALS16, LHCGR, LHX6, LINGO3, LIPG, LOC122455342, LOX, LRIT3, LRP8, LRRC23, LRRC38, LRRC3C, LRRC43, LRRC4C, LRRC73, LRRK1, LSAMP, LSP1, LUZP2, LY75, LYPD5, MADCAM1, MAFA, MAGEA11, MAGEB17, MAGI2, MAMDC2, MAP1LC3A, MAP3K21, MAST1, MATK, MATN4, MBNL3, MBP, MC5R, MCF2, MCOLN2, MED14, MEDAG, MEGF10, MEIOB, MELTF, MESP1, MFAP4, MFSD2A, MGAM, MGAT4C, MICALL2, MISP3, MIXL1, MLXIPL, MMD2, MMP2, MRC2, MSX1, MT1G, MTHFD2, MTTP, MUC3A, MVP, MYC, MYEOV, MYH15, MYOM3, MYRIP, MZB1, MZT2B, NALCN, NANOGP8, NANOS3, NBPF9, NDNF, NEUROG1, NKD1, NKPD1, NLRP12, NMB, NOSTRIN, NOTUM, NPAS3, NPC1L1, NPHS1, NR5A2, NRTN, NSG1, NT5DC3, NTN5, NTRK3, NTS, OAF, OAS1, OGFR, OLFM2, ONECUT1, OPLAH, OPRL1, OPTC, OR52A1, OR5H6, OR7D2, OTOF, OXER1, P2RX2, P2RX5, PABPC1L2B, PAGE4, PAK1, PALM, PANX3, PAPPA, PAPSS2, PARN, PARP1, PARP12, PARP14, PCDH9, PCDHAC2, PCP4, PCSK1, PCSK4, PCSK9, PDE1C, PDE6A, PDGFRB, PDLIM1, PDLIM4, PDPN, PDXDC1, PDZD4, PDZK1IP1, PGBD5, PHF24, PHKG1, PHOSPHO1, PIGZ, PIM1, PIM2, PIPOX, PITX1, PITX2, PIWIL2, PKNOX2, PLA2G12B, PLA2G2A, PLA2G5, PLA2R1, PLAAT3, PLAAT4, PLAGL1, PLCXD3, PLD6, PLEC, PLIN1, PLPP1, PLPP4, PLSCR1, PLXNA2, PNPLA1, POC1B-GALNT4, POM121L2, POMC, POU3F4, PPBP, PPDPF, PPEF1, PPFIA2, PPM1B, PPP1R1B, PRAP1, PRDM9, PRELP, PROC, PROK1, PROK2, PROZ, PRPS1L1, PRR16, PRR33, PRR5, PRRX1, PRSS35, PRSS37, PRSS53, PRSS57, PSD2, PSMA8, PTAR1, PTGDS, PTGER2, PTH1R, PTK6, PXT1, RAB26, RAC2, RAI14, RAMP3, RAP1GAP2, RARRES2, RASA4B, RASAL1, RASD2, RASGRF2, RASL10B, RASL11B, RBFOX1, RBP1, RBP7, RBPJ, RDH8, REM2, RET, RGCC, RGS10, RGS22, RGS6, RHBDD2, RHCG, RHOB, RIPPLY2, RND3, RPH3AL, RPL3L, RSPH14, RSPO2, RSPO3, RUNX2, RUNX3, RXRG, RYBP, S100A1, S100A14, SAMD11, SAMD5, SAMHD1, SAXO3, SAXO4, SAXO5, SBSN, SCARA5, SCARF2, SCG2, SCNN1A, SCRT2, SCTR, SCX, SDK1, SDR16C5, SDS, SEC14L5, SELENOM, SEMA4A, SEMA6D, SERPINE1, SERPINE2, SERPINE3, SERPINI2, SGK2, SH2D5, SH3RF3, SHB, SHC2, SHFL, SHISA3, SHISA7, SHISA9, SHISAL1, SHOX2, SIRT1, SKOR1, SLC16A11, SLC17A7, SLC17A9, SLC25A32, SLC27A6, SLC30A2, SLC38A11, SLC38A4, SLC38A5, SLC38A8, SLC39A4, SLC39A5, SLC39A8, SLC43A1, SLC46A3, SLC4A3, SLC66A2, SLC6A15, SLC6A7, SLC8A3, SLC9A3, SLCO5A1, SLITRK5, SLITRK6, SMIM10L2A, SMIM38, SMIM5, SMPD3, SNAI1, SNAI2, SNAP91, SNCB, SNRPN, SNTG2, SNX31, SORCS2, SPACDR, SPATC1L, SPDEF, SPECC1, SPHKAP, SPMIP1, SPMIP8, SPOCK1, SPP1, SPRR2F, SPSB1, SRPK3, SRPX, SRRM3, SSBP4, SSTR4, ST6GALNAC2, STAC2, STEAP2, STMN2, STUM, SULT2B1, SUSD3, SV2B, SYNC, SYNGR3, SYT1, SYT13, TAF4B, TARS1, TBC1D26, TBX3, TBX4, TBX6, TCF24, TCL1B, TENM1, TESC, TEX101, TEX29, TFAP2E, TGFA, TGM7, THBS2, TICAM1, TIMD4, TLE7, TLR1, TLR2, TMA16, TMC1, TMC6, TMEFF2, TMEM130, TMEM151A, TMEM158, TMEM215, TMEM225B, TMEM240, TMEM255A, TMEM31, TMEM52B, TMEM59L, TMEM64, TMPRSS3, TMPRSS5, TMUB1, TNFAIP6, TNFRSF10A, TNFRSF18, TNFRSF4, TNFRSF9, TNS1, TNS4, TOGARAM2, TPK1, TRIM7, TRIM74, TRMT9B, TRNP1, TRPC5OS, TRPM2, TSPOAP1, TTC39B, TTLL9, TUBA4A, TWIST1, TWNK, TXLNG, UCMA, UNC13C, UPK1A, UPK3A, URAD, USO1, USP3, USP9X, VGLL3, VPS37D, VWA3B, WDR49, WDR86, WFIKKN2, WNT3A, WNT4, WNT5A, WNT5B, WNT7A, WWC2, XPNPEP2, YPEL3, ZAP70, ZC3H12D, ZCCHC12, ZDHHC19, ZNF121, ZNF296, ZNF398, ZNF439, ZNF488, ZNF98, ZP3, ZYG11A

Column: sj-xlsx-1-bbi-10.1177_11779322231161918.xlsx-Supplementary_table_3-Unnamed_18
Caption: sj-xlsx-1-bbi-10.1177_11779322231161918 – Supplemental material for miR-6087 Might Regulate Cell Cycle–Related mRNAs During Cardiomyogenesis of hESCs  Click here for additional data file
Genes (1198): A2ML1, AASS, ABCC12, ABRACL, ACBD7, ACOT7, ACOX2, ACRV1, ACTL6B, ACTRT2, ADA2, ADCYAP1R1, ADGRF3, ADGRG2, ADGRG3, ADRA1B, ADRA2A, ADRA2C, ADTRP, AGAP2, AGBL1, AIF1L, AJAP1, ALDH1A2, ALG1L2, ALG6, ALPL, AMBN, AMDHD2, AMER3, AMIGO2, AMPH, ANKRD35, ANKRD55, ANO2, AP1M2, AP1S2, AP1S3, AP3B2, APELA, APLNR, AQP3, AQP4, AR, ARHGAP24, ARHGAP28, ARHGAP36, ARHGAP40, ARHGAP9, ARHGEF39, ARL4A, ATCAY, ATOH1, ATP10A, ATP12A, ATP1B3, ATXN7L1, AUNIP, AURKB, AVPR2, AZGP1, B3GALT5, B3GAT1, B3GAT2, B3GLCT, B3GNT4, B4GALNT1, BAHCC1, BATF2, BBS9, BCAN, BCAS1, BCL2L10, BCL7C, BEND3, BEND4, BEST2, BEX5, BHLHA9, BHLHE22, BICDL1, BIRC5, BLM, BMAL2, BRCA1, BRCA2, BRDT, BRINP1, BRIP1, BRSK2, BTBD16, BTBD17, BUB1, BUB1B, C13orf42, C16orf54, C16orf89, C19orf85, C1QL2, C1orf159, C1orf94, C3orf80, C4orf50, C5, C5orf47, C5orf58, C6orf132, C7orf57, CABP1, CABP7, CABS1, CABYR, CACNA1B, CACNB4, CACNG3, CACNG5, CACNG7, CADM1, CALHM1, CALN1, CAMK2N2, CAMK4, CAMKV, CAPN11, CAPN13, CAPN9, CAPSL, CARMIL2, CATSPER4, CAVIN3, CBLN1, CBR3, CBS, CCDC150, CCDC167, CCDC169, CCDC172, CCDC175, CCDC18, CCDC38, CCDC63, CCDC74B, CCIN, CCKBR, CCNA2, CCNB1, CCNB2, CCNI2, CD164L2, CD226, CD3G, CD53, CDA, CDC20, CDC25A, CDC25C, CDC45, CDC6, CDC7, CDCA2, CDCA5, CDCA7, CDCA7L, CDCA8, CDCP1, CDH12, CDH18, CDH22, CDH8, CDHR1, CDK1, CDKN2A, CDKN3, CDX4, CEBPE, CENPF, CENPH, CENPI, CENPK, CENPN, CENPO, CENPU, CENPW, CEP15, CEP20, CER1, CFAP298, CFAP45, CFAP54, CFAP95, CFC1, CFC1B, CGAS, CH25H, CHAC1, CHAC2, CHAF1A, CHAF1B, CHD9NB, CHEK1, CHEK2, CHL1, CHRDL1, CHRNA5, CHRNA9, CHRNB4, CHST4, CHST6, CHST9, CIMIP5, CIP2A, CIROP, CIT, CKS1B, CKS2, CLCA1, CLCN1, CLEC17A, CLEC2L, CLEC6A, CLN6, CLSPN, CLU, CMKLR1, CNGB1, CNIH2, CNMD, CNTNAP2, CNTNAP3, CNTNAP3C, COBL, COCH, COL10A1, COL19A1, COL9A1, COL9A2, COLEC12, COQ2, CORO1A, CPA5, CPA6, CPLX2, CPN1, CPNE7, CPNE9, CPO, CRABP1, CRIP3, CRIPTO, CRIPTO3, CRLF1, CRMP1, CRYBA4, CRYBB1, CRYBG1, CRYGN, CSH2, CSMD2, CSMD3, CST1, CST2, CT45A10, CTDSP1, CTPS1, CTSC, CTXN1, CUBN, CXCL1, CXCL3, CXCL5, CYP26A1, CYP27B1, CYP2A13, CYP4F22, DAB2IP, DAND5, DAZL, DBNDD1, DCAF12L1, DCC, DCLK1, DDIAS, DEPDC1B, DGKB, DGKG, DGKK, DGKQ, DHCR24, DHX33, DIAPH2, DISP3, DKC1, DKK1, DLEU7, DLGAP3, DLGAP5, DLX4, DMBT1, DMC1, DMRTB1, DNA2, DNAH3, DNAH8, DNAJC15, DNAJC22, DNMT3B, DOCK2, DOCK5, DPEP3, DPPA2, DPPA4, DPYS, DRAXIN, DRC7, DSCAM, DSCC1, DTL, DTX1, DUT, DYDC1, DYDC2, DYNAP, DYNC2I2, E2F7, EBF2, ECEL1, ECT2, EEF1E1, EFCAB10, EGFLAM, EGR2, EGR4, EIF4E1B, EIF5AL1, ELOVL2, EMB, EMG1, ENC1, ENHO, ENPP1, EOMES, EPHA4, EPHX3, ERCC6L, ERMN, ESCO2, ESRP1, ETV2, ETV3L, ETV4, ETV7, EXO1, EXOC1L, FA2H, FAAH2, FABP5, FABP6, FAIM2, FAM111B, FAM124A, FAM131B, FAM177B, FAM181B, FAM216B, FAM78B, FAM89A, FAM9B, FAM9C, FANCA, FANCB, FANCD2, FANCI, FAXC, FBLL1, FBXO5, FCRL5, FEN1, FGD2, FGF12, FGF17, FGF19, FGF2, FGF21, FGF3, FGF4, FGFR1, FHAD1, FHDC1, FIRRM, FKBP1B, FLRT3, FLT3, FLVCR1, FNDC1, FNDC7, FOLR1, FOXA1, FOXA2, FOXA3, FOXB1, FOXC1, FOXC2, FOXF1, FOXH1, FOXL1, FOXL2, FOXM1, FOXQ1, FRAT2, FRG2C, FSCN1, FSD1, FSHR, FUT1, FUT2, FUT9, FZD5, GABBR2, GABRA3, GABRA5, GABRB3, GABRG1, GABRQ, GABRR1, GAD1, GALNT12, GALNT13, GALNT4, GARIN1B, GBX1, GBX2, GDF3, GDPD2, GEN1, GFI1, GFRA2, GH2, GHRHR, GINS1, GINS2, GINS3, GINS4, GJA1, GLB1L2, GLB1L3, GLDC, GLIPR2, GLP1R, GLYATL1, GMDS, GNA15, GNG4, GNGT2, GNPNAT1, GOLGA7B, GPC4, GPHA2, GPM6B, GPR139, GPR141, GPR143, GPR148, GPR149, GPR160, GPR176, GPR26, GPR50, GPR55, GPR63, GPRIN1, GRAP2, GREB1L, GRID2, GRIK3, GRIN1, GRIN2B, GRM2, GRM4, GRM8, GSC, GSC2, GSG1, GSG1L, GTSF1, GYPB, GYPC, GYPE, GZMM, H2BW2, HABP2, HACL1, HAPSTR2, HAS2, HAS3, HASPIN, HAUS6, HCRTR2, HECW1, HECW2, HELLS, HES3, HES6, HHIPL2, HHLA1, HJURP, HJV, HMGA1, HMGB3, HMMR, HMSD, HMX1, HNRNPA1L3, HOPX, HP, HPGD, HPSE, HRK, HS3ST2, HS3ST3A1, HS3ST5, HSH2D, HSPA2, HSPA8, HTR1D, HTR2C, HTR3A, HYCC1, ICAM3, IGF2BP3, IGFLR1, IGSF21, IGSF9B, IHH, IL12RB2, IL13RA2, IL15, IL2RB, IL34, IL6, INA, INSRR, IQCK, IRS4, IRX1, ISX, ITGA5, ITGA6, ITGA9, ITGAM, ITPRID1, ITPRIPL1, IZUMO2, JADE1, JAKMIP1, JARID2, JCAD, JPH4, KCNA1, KCNA2, KCNA3, KCNB1, KCNG1, KCNG3, KCNH1, KCNJ6, KCNK17, KCNK5, KCNK9, KCNS3, KCP, KCTD14, KIAA0825, KIAA2012, KIF11, KIF12, KIF14, KIF23, KIF4A, KIF5A, KIF5C, KIRREL3, KITLG, KLF1, KLHDC7A, KLK1, KLK11, KLK13, KLKB1, KLRG2, KNTC1, KPNA2, KRTCAP3, L1TD1, LAG3, LARGE2, LCK, LCN2, LCTL, LDHC, LFNG, LGALS12, LGALS2, LGI1, LGR5, LHFPL4, LHX1, LIN28A, LPO, LRFN2, LRGUK, LRIG3, LRRC15, LRRC2, LRRC55, LRRN1, LZTS1, M1AP, MACROH2A2, MAD2L1, MAD2L2, MAGEB2, MAL2, MANEAL, MAP4K1, MAP7, MAPK8IP1, MARCHF4, MATN3, MCM10, MCM3, MCM4, MCM5, MCM6, MDFIC, MELK, MEOX1, MESP2, METTL9, MFSD2B, MFSD6L, MGAT5B, MGST1, MIS18A, MMP16, MMP24, MMP25, MN1, MNS1, MNX1, MOBP, MOCOS, MOGAT1, MOK, MPHOSPH6, MPPED1, MREG, MRS2, MSC, MSGN1, MT1F, MT1X, MTA3, MTARC1, MTFR2, MTHFD1, MTMR9, MYBL2, MYBPC2, MYLK2, MYMX, MYO10, MYO16, MYO3B, MYRFL, NAA38, NACA2, NALF1, NALF2, NANOG, NASP, NCAN, NCAPG, NCAPG2, NCAPH, NCKAP1L, NDC1, NDC80, NDST3, NEFM, NEIL3, NELL2, NETO1, NFE2L3, NGB, NIPAL2, NKAIN1, NKAIN2, NKX1-2, NKX2-8, NLGN4X, NLN, NLRC5, NME1, NME8, NMI, NMU, NOMO1, NOS1, NOTO, NPBWR1, NPHS2, NPIPB4, NPTX2, NPY1R, NPY5R, NR1I2, NRG1, NRG2, NRGN, NRIP3, NTF3, NTNG1, NUDT10, NUDT15, NUF2, NUP35, NUTM1, NWD2, NXNL2, ODAD2, OIP5, OLFM3, OLFM4, ONECUT2, OR1F1, OR51B5, OR8D1, ORC1, OSBPL10, OTULINL, OTX2, OVCH2, OXCT2, OXGR1, P2RX3, P3H2, PABIR3, PABPC1L2A, PAICS, PAK5, PALM3, PAQR4, PAQR5, PARD6A, PARPBP, PAX2, PAX5, PAX7, PCDH1, PCDH10, PCDH17, PCDH19, PCDH8, PCDHB1, PCLAF, PCNA, PCNX2, PCSK2, PDSS1, PERCC1, PF4, PF4V1, PGA3, PGF, PHC1, PHGDH, PHOSPHO2, PIF1, PIK3R5, PIMREG, PIP5KL1, PLA1A, PLA2G3, PLA2G7, PLAAT5, PLCE1, PLCH1, PLK1, PLK4, PLP1, PLPP2, PLPPR5, PLS1, PMAIP1, PNMA2, PNPLA5, POC1A, PODNL1, PODXL, POLE2, POLQ, POLR3G, POU2AF1, POU2F2, POU2F3, POU3F1, POU4F1, POU4F3, POU5F1B, PPAT, PPM1E, PPM1N, PPP1R17, PPP2R1B, PPP2R2B, PPP2R2C, PPT1, PRDM14, PREX1, PRIM1, PRIM2, PRKCB, PRKCG, PRKD1, PRODH, PROKR1, PROKR2, PROM1, PRPS2, PRR19, PRR20G, PRRT1B, PRSS21, PSAT1, PSIP1, PSKH2, PTAFR, PTCHD1, PTMA, PTPRG, PTPRO, PTPRZ1, PTTG1, PTTG2, PUS7, PYCARD, PYDC1, QRFPR, QTRT2, RAB15, RAB19, RAB31, RAB39A, RAB39B, RAB3B, RAD51, RAD51AP1, RAD54B, RAD54L, RASSF9, RBFOX3, RBPJL, RD3, RDH12, REDIC1, RFC2, RFC3, RFC4, RFWD3, RFX2, RGS7, RHBDL2, RHBDL3, RHEBL1, RHOH, RIMBP3, RIMS2, RIMS4, RIPPLY1, RIT2, RLN2, RMI2, RNASEH2A, RNF125, RNF148, ROR2, RORB, RORC, RPGRIP1, RPH3A, RPL22L1, RPRM, RPS6, RPSA, RRAS2, RRM2, RTBDN, RTKN2, RTL4, RTN4RL2, RTP1, RUMY1, RUMY2, RUMY3, RUMY4, RUNDC3A, RUVBL1, RXRA, SACK1A, SACK1D, SACK1F, SACK1H, SALL1, SALL2, SALL4, SAMD3, SAXO1, SCAMP5, SCG3, SCGB1A1, SCGB3A2, SCN1A, SCN2A, SCN3A, SCN8A, SEC14L4, SEL1L3, SEMA3G, SEMA5B, SEMA6A, SEPHS1, SEPTIN3, SERPINB9, SETSIP, SEZ6L, SFRP2, SFRP5, SGO1, SGO2, SGSM1, SH2D6, SH3GL2, SHCBP1, SHISA6, SHISAL2B, SIGLEC10, SIT1, SKA3, SKOR2, SLC14A2, SLC15A3, SLC1A7, SLC22A2, SLC22A31, SLC24A2, SLC24A4, SLC25A18, SLC28A2, SLC2A4RG, SLC35D3, SLC35F4, SLC37A2, SLC45A1, SLC4A11, SLC52A3, SLC5A11, SLC5A5, SLC6A11, SLC7A10, SLC7A11, SLC7A3, SLC7A8, SLC7A9, SLCO2A1, SLPI, SMCO2, SMIM24, SMIM43, SMIM45, SMPDL3B, SNRPD1, SNTB1, SNX22, SOAT1, SOCS3, SOWAHD, SOX17, SOX2, SP5, SP7, SP8, SPADH, SPAG5, SPATA12, SPATA16, SPI1, SPIB, SPINK2, SPINK8, SPRY4, SPTBN4, SRARP, SRSF1, SRSF2, SRSF3, SSTR1, SSTR2, SSUH2, ST6GAL2, ST6GALNAC1, ST8SIA1, ST8SIA3, STEAP1, STEAP1B, STIL, STK31, STK32B, STMN3, STPG3, STXBP5L, SUPT20HL2, SUV39H1, SVOP, SYCE1L, SYCP1, SYN2, SYN3, SYP, SYT12, SYT14, SYT4, SYT5, SYT6, TACR3, TBC1D31, TBR1, TBXT, TCEAL2, TCL1A, TCN2, TDRD1, TDRD12, TDRD5, TEAD4, TENM4, TENT5B, TERF1, TERT, TEX11, TEX12, TEX13B, TEX13C, TEX15, TFF1, TFF3, THEMIS2, TICRR, TIGIT, TIMELESS, TIMP4, TKT, TLCD1, TLCD3B, TMA7B, TMEM108, TMEM114, TMEM131L, TMEM132B, TMEM132C, TMEM132D, TMEM151B, TMEM171, TMEM271, TMEM74, TMEM82, TMEM88, TMPRSS11B, TMPRSS11E, TMPRSS9, TMSB15A, TMSB15B, TMSB4X, TMX1, TNFRSF11A, TNFRSF11B, TNFRSF8, TNFSF11, TNMD, TNP1, TOP1MT, TOP2A, TOX3, TRABD2A, TRAIP, TREM2, TREML1, TRIM14, TRIM17, TRIM22, TRIM36, TRIM4, TRIM71, TRIP13, TRPA1, TRPC4, TRPC5, TRPC6, TRPC7, TSACC, TSGA10IP, TSPAN11, TSPAN33, TSPAN8, TTC29, TTC39C, TTC6, TTF2, TTK, TTLL6, TTPA, TUBA1C, TUBB2A, TUBB2B, TUNAR, UBE2C, UCHL1, UGT2A1, UGT3A2, UGT8, UHRF1, UMODL1, UNC13A, UNC5A, UNC5D, UNCX, UNG, URB2, USP44, UST, UTF1, VASH2, VAT1L, VAV1, VAX2, VENTX, VEPH1, VILL, VIPR1, VRK1, VRTN, VSIG1, VSIG10, VSTM2B, VWF, WDHD1, WDR17, WDR93, WIF1, WNT8A, XAF1, XG, XRCC2, ZBTB16, ZDHHC22, ZFP42, ZFP69B, ZIC2, ZIC3, ZIC5, ZNF114, ZNF20, ZNF202, ZNF215, ZNF273, ZNF365, ZNF485, ZNF525, ZNF551, ZNF578, ZNF587B, ZNF589, ZNF649, ZNF66, ZNF681, ZNF695, ZNF724, ZNF730, ZNF732, ZNF804B, ZNF831, ZNF860, ZNF878, ZNF90, ZNF93, ZPLD1, ZSCAN10, ZWILCH, ZWINT

Column: sj-xlsx-1-bbi-10.1177_11779322231161918.xlsx-Supplementary_table_4-Supplementary_table_4
Caption: sj-xlsx-1-bbi-10.1177_11779322231161918 – Supplemental material for miR-6087 Might Regulate Cell Cycle–Related mRNAs During Cardiomyogenesis of hESCs  Click here for additional data file
Genes (22): BLM, CCNA2, CDC6, CENPH, CKS1B, DKC1, DMC1, DNA2, DUT, ERCC6L, GEN1, MAD2L2, MCM6, ORC1, PPP2R1B, PTMA, RAD54L, RFC2, RFC3, RFC4, RUVBL1, TIMELESS
